Paper: PMC3563612
Source: Rummagene, which extracts columns of genes from supplementary tables. Genes are given as human symbols even where the study used another organism, and not in the table's order.

Column: 1471-2105-13-305.nxml--Gene_name
Caption: Using a cutoff value h = 0.6**5**  Gene deletion calls in the BI datasetTPM3RPL27APOU5F1SETD8AKR1B1HAX1HFETRIM55RBMS1CRIPAKPSAT1OR8A1RANKLHL12RPS15ADCTN5EIF2B5ARG2TIMM8BGABARAPL2RPL27SDPRSPRR2G
Genes (22): GABARAPL2, OR8A1, RAN, RPL27A, HAX1, KLHL12, ARG2, DCTN5, TIMM8B, TRIM55, RPL27, POU5F1, HFE, AKR1B1, PSAT1, TPM3, SPRR2G, EIF2B5, RPS15A, KMT5A, RBMS1, CAVIN2
